Gene lists read by software from the paper's tables and supplementary files (Rummagene). Names were converted to human gene symbols, whatever the organism studied; row order is not kept.

Genes (9): C12orf57, C2, C3, C4A, C5, C6, C7, C9, SUPT20H
Column: amep-7-187.nxml--No; amep-7-187.nxml--Number
Caption: to learn on their own (0.00). The results of the associations were summarized in **Table 3**  Factors associated with students’ responses for their clinical sites and preceptor skillsC1C2C3C4C5C6C7C8C9C10C11C12C13

Paper: PMC4822799
